Paper: PMC9581026
Source: Rummagene, which extracts columns of genes from supplementary tables. Genes are given as human symbols even where the study used another organism, and not in the table's order.

Column: Table1.XLSX-Table_2-Modules
Caption: Click here for additional data file
Genes (21): CDC20, RAN, CKS2, PSMB5, APEX1, PSMC2, PSMA1, PPP2CA, HNRNPA1, BRCA1, HDGF, CCT7, EP300, HSD17B10, PSMA7, PSMB7, ADRM1, MYC, HDAC1, TP53, CDK2

Column: Table1.XLSX-Table_3-Modules
Caption: Click here for additional data file
Genes (24): HDAC1, CCT7, APEX1, EP300, TP53, HUWE1, HSD17B10, PSMB7, HDGF, PSMA7, ADRM1, RAN, PPP2CA, MYC, BRCA1, CKS2, PSMA1, PSMC2, CDK2, MDM2, EGFR, HNRNPA1, PSMB5, CDC20
